Gene lists read by software from the paper's tables and supplementary files (Rummagene). Names were converted to human gene symbols, whatever the organism studied; row order is not kept.

Genes (13): APBA1 COMMD6 CYP4F12 GPR39 HERC2 KRT34 OR2T27 PNPT1 TEX19 TM4SF20 TRIM61 TTLL9 UNC13B
Column: evz107.nxml--gene
Caption: for 22 out of 33 common duplications (fig. 1C) with SNVs across the genome (**table 1**)  All the 22 Duplications and One of Their Tag SNVs, R2 Value, and the Phenotypic Information by Gene ATLASFAM41C, FAM87BnongenicOR2T27GALM, SRSF7PNPT1GPR39TM4SF20FGF12, FGF12-AS1HTT-ASTRIM61UNC13BAPBA1ZNF664, ZNF664-FAM101ACOMMD6HERC2TRIM16LKRT34TEX19CYP4F12TTLL9

Paper: PMC6587411
